Paper: PMC10310856
Gene lists read by software from the paper's tables and supplementary files (Rummagene). Names were converted to human gene symbols, whatever the organism studied; row order is not kept.

Column: 42003_2023_5041_MOESM1_ESM.pdf-4-Primary_Antibodies
Caption: significant modules used for Jaccard index calculations (yellow). d Heatmap showing overlaps between the **1**  Supplementary Information
Genes (7): ALDH1L1, GFAP, KIF5A, KIF5B, KIF5C, MAPK8, SLC1A2
